Paper: PMC10810748
Source: Rummagene, which extracts columns of genes from supplementary tables. Genes are given as human symbols even where the study used another organism, and not in the table's order.

Column: main.nxml-Table_1-Enzymes
Genes (5): GNPNAT1 OGA OGT PGM3 UAP1
